Source: Rummagene, which extracts columns of genes from supplementary tables. Genes are given as human symbols even where the study used another organism, and not in the table's order.

Genes (5): EGFR, EPHB4, CD70, ERBB2, MUC1
Column: cancers-17-02215.nxml-Table_1-TAA

Paper: PMC12248945
